Source: Rummagene, which extracts columns of genes from supplementary tables. Genes are given as human symbols even where the study used another organism, and not in the table's order.

Genes (20): CCL2, CCL5, CCL7, CXCL10, IFNG, IL10, IL13, IL15, IL17A, IL18, IL2, IL22, IL27, IL3, IL31, IL4, IL5, IL6, IL9, LIF
Column: v1.xml-TABLE_1-Mouse_38-plex

Paper: PMC7295112
